Paper: PMC3478398
Source: Rummagene, which extracts columns of genes from supplementary tables. Genes are given as human symbols even where the study used another organism, and not in the table's order.

Column: v1.xml-Table_II-Gene
Genes (14): CCL2, ARG1, IL2, IL10, LAG3, CCL17, IDO1, IL4, CTLA4, FOXP3, CCL22, CD274, TNFRSF18, IL6
